Paper: PMC10186610 (part 1 of 2)
Source: Rummagene, which extracts columns of genes from supplementary tables. Genes are given as human symbols even where the study used another organism, and not in the table's order.

Column: ACEL-22-e13810-s026.xlsx-Sheet1-Unnamed_2
Caption: together (Up: 1166; Down: 1175), were then defined as the “GTEx‐common age‐associated genes” (Table **S5**)  Table S5  Click here for additional data file
Genes (1740): CFAP53, MTFP1, LETM2, RSAD2, EZR, GALNT6, SEMA6D, SLIT1, OPTN, TAF3, HP, SFTPB, CSTF3, POP7, SOX15, SULT2B1, NCR3, TEAD3, PTK6, PCDHGB5, XCL2, ATP6V1E2, FAM20B, ZNF564, KLHL14, ID1, DIS3L2, PIEZO1, GCKR, L3MBTL4, CYP21A2, SLC2A6, MUC15, APOC2, EBI3, NTN4, RRBP1, ZNF140, BATF3, FRK, MECOM, SOX12, RGS10, OR51B4, OR51E2, VSTM4, CD84, G6PC1, FABP1, DPYS, DDIT4, PCDH1, RPS4Y1, PSD, KDELR3, ZFTA, NKAPL, BCAM, C9orf78, MAFF, PLEK2, GFUS, RASGRF1, CAPN12, TEAD2, KNDC1, BBS5, PDZD4, DSEL, SLCO1A2, CCL5, EPHB6, SLC25A43, GSTA1, EFNB1, CLIP3, ZKSCAN5, KRABD2, CDH3, LHFPL6, TCFL5, CXCL12, LIF, SLC39A9, C17orf100, RAB3IL1, AGT, PEX12, PRKCG, PLOD3, SNAI2, ATP1B3, NAPSA, OTOF, CTSK, PPL, PCDHGA10, CAPN5, CMYA5, ZNF823, MAGEA3, CAMK1G, CACNA1B, TBX21, ZNF442, LCLAT1, ANGPT1, ABCA10, PTK7, CNKSR2, CAPN2, RIOK3, PARD3B, SERPINA3, ITGA10, ADIPOQ, TMEM109, EYA1, MMP11, ZNF551, CNIH2, IFT22, CDC20B, BAZ2A, CCL15, CRELD2, CHST1, NRIP3, MGLL, ANKRD34B, HOXC5, ABO, OBSCN, THPO, NDUFV3, HOXB9, SOX2, TMEM204, PID1, COL5A2, CYTIP, STX1B, MIMS2, PPIF, VWCE, TFAP2A, AKTIP, UBAP2L, RGSL1, ADAMTS15, CBX1, CDKN1C, TPO, CCL20, MYOF, MED15, RHOBTB3, NPR2, HBE1, DRC3, CFAP141, JRK, TPSD1, RHOJ, COCH, TMEM132A, TMEM158, VTI1B, RIDA, AFMID, TIGIT, RPIA, ITGA2, ZNF512, FAM171A1, PEX14, CHL1, CYP2C18, SLC17A1, ZNF560, ADH1C, ALAS2, PGA5, APOA2, AASS, RALA, ELOB, FZD8, PARP3, PPP1R14C, ATG9B, FBXL7, SHISA7, RASAL2, EYS, SPATA31H1, OR51Q1, SLC9A9, SACK1H, HAVCR2, CCL3L3, CYP27B1, GJA5, USP2, EFCAB6, DUSP10, CEBPB, RBM15, SERF2, SPATA31C1, GUK1, KLC3, TYRO3, PRRX1, SPARCL1, FBP1, SH3RF3, DAW1, PTGDR, ESPN, DKKL1, ALPK3, UCKL1, KCNF1, HMOX1, ERFE, PTPRG, LGALS4, F2, ENO2, SPTB, FETUB, NEK5, FPGS, H2BC9, CHIT1, MOGAT2, PITX2, PPP1R3G, ADAM23, LCNL1, IL10RA, CACNA2D1, ZNF780B, TFPI2, P2RX7, USP13, RP1L1, IGSF21, APOB, CD300E, ZNF418, ZNF154, HID1, APOBEC3C, TLR10, KIAA1614, RMC1, SLC6A20, TRPV6, HSP90B1, COXFA4L3, CUZD1, FNDC5, JPH1, ASIC1, ACKR3, ACMSD, STOX1, C1QC, ACTC1, KLF2, SOX7, PRKX, CTNNA1, IRF6, MEST, ZSCAN30, ZNF462, ZNF667, SLC2A8, MXRA5, PAQR9, TNNT1, SIX1, C17orf107, MT1M, FRAS1, PYHIN1, MICAL2, HNRNPA3, RNF223, ONECUT3, SPEG, OVOL2, AKAP4, CEP63, CELF3, NT5E, SLC25A34, CLNK, CKMT2, PITRM1, C10orf95, SH3BP4, ZCCHC12, HNRNPUL1, AIF1L, COLEC12, PCDHB15, TOX, TRIM31, ZNF382, LIN28B, GLYATL1, JCAD, ITGA2B, SLCO5A1, PLCL1, ANKRD24, AGBL2, PALMD, FGFRL1, JCHAIN, CLIP4, MALL, C5orf58, SUMO4, PARM1, AGXT, USP44, GTPBP1, CYSLTR1, SPINK7, TRHDE, RWDD2A, PKIA, PIEZO2, AKR1C4, PDE4DIP, SAA4, TGM1, PCDH17, NCAM1, KNG1, CD164L2, SF3A2, TFDP1, ADPRHL1, MAFB, FAM107A, C4BPB, PEA15, RRAD, KLHL30, ASTE1, SF3A1, APOC1, EOMES, ORM2, ELANE, PTHLH, SH2D2A, OLAH, EIF4A3, LEF1, FGD5, NRROS, ADGRF5, HCAR2, CLEC11A, DTX4, CCDC30, DDO, LHX3, PAGE5, FMO1, NLRP3, ANKRD9, SULF1, BSG, PKIB, GALNT18, CACNB1, SMIM1, LRTOMT, KLHL34, CYP3A4, OCM, DRC11, AKAP3, SLC35D2, LTBP2, XKRX, OSM, CD244, PODXL2, TLX1, DUSP2, DRAXIN, CAPN13, MAP6, EAF1, PRSS23, CYP1A1, OR52D1, H1-5, MARCO, CALR, ARF6, CD83, HYAL3, PTGS2, NNMT, PLXNB2, STK10, MT1H, OR51B6, ZIK1, MMP2, ADH6, HSPB3, SSX1, ZNF844, SFTPA1, GZMH, PCOLCE, CFAP43, SDR16C5, BPGM, RASSF9, SHARPIN, CXCL8, MACC1, KCNG1, ZNF616, PDIA4, LMOD3, OSGIN1, DUSP4, AJM1, GPX1, PLEKHH1, FCN2, CDH5, GZMB, ANGPTL2, CD4, CCDC124, MSS51, NBEAL1, ENDOU, H2AC8, PLPP7, LHX6, ABI3BP, UBQLN3, ZNF585A, PROM2, UBE2QL1, CASP10, FUT4, BRD4, ANKRD45, ST8SIA6, FTSJ1, GPRC5B, AK1, F10, NR1H4, RERG, CASZ1, SORCS2, HEATR9, CA9, AP2S1, RRAS, AGTR1, BNIP3L, UBE2V1, FBLN5, FGG, FOXP4, CCDC121, GIN1, HSD17B2, FAM81A, COL4A1, CFAP74, ZBTB20, ZNF703, ME3, IGFN1, MAD1L1, KYNU, SYTL3, ZNF135, EIF3B, MLF1, ADH1A, SLC38A5, AHRR, ZBTB21, PRR4, B3GNT6, PHF20, GABRB2, FAM216A, LZTS1, TBX1, SLC43A3, MBD4, MUC16, PYGM, SDC2, LEPROTL1, NR4A1, TMEM151A, TBX4, PEBP4, OLFML2B, PMEPA1, ALYREF, GAL3ST4, CILP, CSRNP1, GSPT1, DAB2, MATCAP1, SLC25A39, SCNN1B, MAPK8IP1, LINGO4, PRODH, CYB5R2, TP63, THY1, EFHB, IFT81, SQSTM1, ROBO4, COX6A2, SKP2, RAB9A, SPTA1, CADM1, HMGCS2, GCK, PLPP6, LAMB3, IHO1, LSMEM2, SOX13, MTSS1, SLC25A13, VANGL2, HYOU1, TMEM98, PRDM1, TMIE, ZNF577, CEP97, RNPS1, CREM, SPESP1, RALGDS, G0S2, CCL14, HJV, NUCB1, CFHR3, ATXN2L, ANKRD65, NPDC1, PLTP, XIRP1, SMAD9, RREB1, SPOCK1, RPN2, PCK1, APCS, KIF21A, RGS12, ARHGEF15, TTR, DCTD, AHSG, JAZF1, BOK, PLIN1, MAMLD1, CRYAB, LMCD1, PROM1, LIMCH1, BCDIN3D, SNAPC2, PCYOX1, SOWAHB, LGR6, ATP1B2, CD99, CFHR1, HBA2, BPIFB2, TDO2, FYN, NDUFAF6, NPAS2, OLFML3, SIGLEC12, IL2RB, TMEM231, ZFP82, MANF, ROS1, LGALS3, METTL18, RBM24, U2AF2, ZYG11A, TMEM214, C4orf50, IL10, HES6, OR51T1, MORN1, LAG3, H4C9, CD276, GAREM1, RNF187, CXCL10, KITLG, ARMCX3, DSG2, DUOX1, ADRA2C, DAZAP1, GNG7, CARM1, SLC2A14, CXADR, GNGT2, SLC25A25, ADIPOR1, HRC, TJP1, KBTBD11, WBP11, FBLN2, CLXN, TNFRSF17, H2BC14, AGAP3, PDIA6, CSPG4, CASR, ZNF561, ZNF888, MMP19, MOCS3, COMT, RGS9, RGS11, GNE, CEP43, NIF3L1, SERTM1, MPPED1, CHURC1, CDON, PDLIM4, ZNF425, PLCXD3, GOLPH3L, STAP2, BEND5, CARMIL1, DMBT1, NCKIPSD, GNAO1, SNCA, CRYZL1, NES, PHF1, CADM3, CD300LG, EGR4, GJA1, FOXA1, VCAM1, NKG7, ADAMTS9, GPR153, ZNF671, STMN3, SHISA4, ENTREP1, CRABP2, NDRG1, XCL1, GNMT, UGT2B10, TG, ZNF440, AKR1C1, SLC5A2, NKX2-1, PAQR8, SACK1A, HSPE1, LTBP4, KCP, LTK, MYO1G, SIX4, COQ3, KCNS1, AADAC, ZC3H18, KBTBD7, IL18BP, PIERCE1, ADGRV1, SDS, CDC50B, CAVIN1, BCAS1, FEZ1, RBFOX3, MAPK7, EVC2, GJB4, PSORS1C1, C1QB, GLDC, CDC42EP1, OR51A7, TNNT2, C1QL1, ASB5, TIGD4, PTPRT, TESK1, LIPG, WSCD2, PHYHIP, FIGN, SPACA3, IL4I1, SCG3, FLNA, TAT, RLF, VWDE, HNRNPF, TMPRSS11E, PLBD2, ST3GAL6, PCDHGC3, SSBP4, H2BC21, SHANK3, MYPN, STYK1, GRIN1, GDF9, ITIH5, CLMP, PLOD2, AOC3, NANOS1, PRRT4, ISM1, CCL4L2, CLIC2, FERMT2, CPA4, HRG, ENPP3, ERP27, MMP23B, CEP162, ZNF211, GULP1, PENK, BAAT, WWTR1, MTNAP1, H3C13, RASIP1, CASQ1, MANEAL, TNXB, CD68, HBEGF, LIMS2, CPN2, SLIT3, TMEM240, GRB7, PDE1A, NKD1, PODXL, TMEM54, PPP2R2B, SLC2A3, KIR2DL3, C8A, CELSR1, IRX6, GC, GNA11, CCL23, SERPIND1, ADGRD1, CNN3, EFNB2, NHLRC4, ANKRD33, AREG, TRMT10C, P2RY2, HPD, KLF11, VTCN1, BTNL9, NRARP, MXI1, TMEM52B, SPMIP6, ZFP36, NTN1, PRSS8, EFCAB5, CAPS, C22orf15, CAPN14, KLF4, NOP10, RHPN1, BSND, VMO1, CABP1, GFRA2, PCK2, HILPDA, ARFGEF3, ZNF229, NAT14, PGPEP1L, ZNF474, GPR142, GADD45G, MT1A, SAP30L, EFCAB10, TRMT9B, ARSJ, CYP4A11, GALNT9, SYNPO2, DLK1, CYP26B1, USHBP1, NOS2, PRAME, RGS1, ALDOB, STK39, ZNF443, SPECC1, BPI, C1orf87, PAWR, OR51I1, BTLA, PCBD1, DNAAF4, STK33, IRAK2, JUND, RFLNB, PPP1R15A, GPC1, ITGB3BP, TFCP2L1, SLC1A7, CALCRL, NDRG4, NMRK1, DNAAF8, CYP4B1, KRT23, EPB41L4A, TNIP3, MYORG, CIZ1, VCAN, OR52E2, CRP, FGB, MCOLN1, TPM2, HAGH, ORC4, BAG6, FGA, STARD8, IGF2BP1, GALNT15, ARHGDIA, RSPO1, ZNF471, GLYATL2, ID4, WFIKKN2, MZB1, SLC2A2, SGIP1, PIP4K2A, PRPF8, LHX4, PLLP, NPR1, GCNT3, WDR45B, KRT13, SETMAR, MYBPC2, TNFRSF11B, GIPR, DEFA3, HSPA9, STC1, HSP90AA1, ARTN, EIF4G1, CRYL1, DUSP5, CCL4, CYP2C9, THEM5, IL17C, EPPK1, ART3, PI4K2A, OR52B6, EWSR1, CCDC62, RNF10, HCAR3, MREG, DCAF4L1, FGFBP2, IMPG2, CHN2, CFTR, ST6GALNAC4, BRDT, FDCSP, GRIA1, NTNG1, LDLRAD4, DCDC2, RHOC, ITGB4, PTPRK, RAPH1, HNRNPL, TUBD1, FTCD, TEC, TEX26, SLAMF8, RIPK2, GPRASP2, SPRY4, ZBTB7C, MUC21, ZNF391, KIF26A, H3C11, NANOS3, SLC12A5, DDX24, KRT79, CPB2, AVPI1, C2orf68, IL4, SAA2, LAMA5, DIAPH1, RGN, SPINK5, GDPD5, HPCAL4, FUT6, TPBG, H2AC12, ARMC9, CPNE3, PDPN, NOVA2, CASKIN2, MMP3, SGCA, APOA5, SH2D5, PON1, MT1G, VTN, SLC6A1, FOXJ1, AGR3, CTSG, OMD, MECP2, WIPF3, CYCS, PRSS57, AJUBA, CARD19, SLC6A8, H2AC20, NOS3, RABGAP1L, FGFR3, CDHR2, IFT38, RARRES2, ABI3, SMARCA1, LMX1B, CFL2, HES4, CACNG6, FOSL2, SDHA, SRD5A2, DDX3Y, ZSWIM1, MYO6, PLIN2, DERL3, MT2A, GLUL, CCRL2, CDKN1A, CDC34, CCDC9, LMO7, IFNG, MPP1, GPR15, FITM2, CTSE, PLA2G3, GFPT2, BHLHE40, UNC119B, UTS2B, FA2H, STON1, HPS1, H1-3, NBEA, ALDH1A2, CCDC107, TXLNB, RHOXF2, RHOB, OLFML2A, RNASE3, FZR1, ABLIM2, PRLR, SWSAP1, SLC5A1, RNF170, SELENOK, PHKA1, INMT, SPAG8, LOC102723475, KDR, PLAUR, C15orf40, PTRH1, SNCAIP, P2RX6, LRP6, CARD10, MTERF4, OMG, GHSR, PRSS2, GJB2, PRPF4, HABP2, DSN1, LYSMD1, NSUN3, H2AC18, PTPN3, PRORP, ZNF782, COPZ2, GAPT, SND1, SMPX, PRCD, GSC, PRTN3, KIAA1217, NRCAM, CFAP96, ERRFI1, GJB5, MCF2L, H3C4, LYPD2, REG4, CCDC80, EYA4, CCDC187, GRHL2, POPDC3, CPXM2, CRYM, IQCK, TRPV4, COL4A4, BBS10, RFTN1, ACO2, EIF4A1, AMN, PDCD1, PCGF5, NR4A3, DCLK1, SNX24, SH3TC1, MIMS1, TUBB4A, HNRNPM, PCP4L1, CFAP46, ATF3, ANKRD1, ZBED8, SERPINB5, JUN, LLGL2, TINAGL1, AKR1C3, EPO, MYOM3, KCNH3, ADAM12, ICAM2, ANKH, ZMYND10, FGF1, CCL3, GJB3, EPGN, OR52N1, HBB, DIXDC1, SRL, PI15, TSPAN12, RAB11FIP5, C9, GPAT2, CYP2U1, CYP2C8, MBNL3, FKBP8, ADGRB1, TICAM1, PADI3, H1-4, PLEK, COBL, HIVEP3, MATK, ADGRG1, FBXO15, PHLDA2, PAX9, VSIG1, SFTA2, WT1, TINCR, CRYBB1, SNX7, CXCL1, SYBU, DOK2, SHB, COQ8A, RAPSN, AQP3, SERPINA6, IVL, ABRA, GDF6, LNX1, ZSCAN18, ADH4, ANGPTL4, CYP1A2, MMP28, SHISA2, GPX2, LRRN3, FAM184A, PDIA3, CACNG3, RRAS2, TCEANC2, PPP1R17, APOH, AGPAT4, TPSB2, ALDH4A1, HAMP, LOX, H2AC16, TSFM, SMIM22, MRLN, LRRN4, SLC4A10, ASPDH, PAGE2B, LCN8, ENO3, KRT9, CUL4A, SAYSD1, OTUD7A, ELMOD2, TNFRSF10D, S100A1, CAMKV, BNIPL, ABCC2, COL12A1, MCOLN3, TEX22, CCL19, EMD, BRICD5, HPCA, MAGEC1, KCNN3, MT1F, COL11A2, PAH, OR52M1, HOGA1, OR51E1, CDO1, SMTNL2, CTCFL, ST6GALNAC1, CDK11B, ZNF546, DKK3, SEMA3B, AMOTL1, MDK, NXPE3, XPNPEP1, NEK11, BRF2, KCNK3, SFMBT2, GPR87, ZNF547, DCPH1, IP6K3, PI3, FRMD4B, FCGBP, EXT2, DHODH, PAMR1, HSD3B2, HAS2, SLAMF7, METTL27, KLHL13, IRX2, ANGPTL8, DHCR7, LBP, CR2, SEC31A, ROR1, ATP1A1, AMDHD1, CD5L, FNIP2, ZNF777, LRRC37A3, ZPR1, STAG3, C1QTNF6, UACA, FMO3, MIER2, VSIG10, IL19, KIR2DL4, MRGPRF, RNF126, MRPL55, NCAM2, GPM6A, XAB2, CUBN, RBP4, FSCN1, FGF21, MNMIP1, ARL5B, GPC2, APOC3, B3GAT1, POMGNT2, FARS2, MYH1, MAPK11, KAT6A, FSD2, TXNDC9, FOXC2, DUSP8, SAA1, FRMD5, RNF207, EMCN, H1-10, MATCAP2, SLC6A16, MYH7B, EGR3, JAM2, CD163L1, CAP2, BMP4, TPSAB1, CGNL1, AQP7, CRTAC1, ZNF521, ALB, PRR29, PDZD2, TTI2, AVIL, ANO3, ARHGAP44, ESPNL, TBX18, ABCC5, PIGA, RTL10, PPDPF, APOA1, NBL1, LZTFL1, RASD1, DDX27, KRT77, RNH1, EXOC3L4, AZGP1, C1QA, NYNRIN, GID8, COL9A3, TSPAN2, ZNF814, SERPINH1, FABP4, MYOZ1, ZC3H10, ODAD1, FGF8, DOK5, IGFBP2, GPR83, MGP, TKTL1, SLC34A2, PHF8, TMEM216, ZSCAN16, BTC, DUSP15, SLC25A37, CYB5A, CFHR2, S100A10, SYNDIG1L, EGR1, SERPINA11, APOC4, ZNF302, ZNF423, INHBA, GMPR, CCDC74B, DUSP1, GPR61, CORO6, KLC4, JAKMIP1, BAIAP3, PEDS1, PLG, FAM161A, ATP7B, BNIP5, SFTPA2, TMOD1, LHFPL2, PTBP1, ITIH1, SFRP5, KLK3, THNSL1, PIGP, BTG3, ZNF20, HAO1, UCN3, CA6, SLC35E4, VGLL3, FAM43A, GABRA4, GALNT5, ATXN7L1, CCDC106, SCIN, NECAB1, SPRR2E, TPRG1, ZER1, TRAPPC10, WNT2, HNF4A, MEDAG, ZNF835, XBP1, ZSCAN1, GSPT2, PRRX2, AKR7A3, MFAP2, FZD9, TMEM169, ZNF396, TCF7L1, ZNF613, TCAF1, HSPA5, BBS1, THSD4, RAPGEF3, PCP4, LYAR, SUSD3, JAG2, LCA5, TUSC3, APOLD1, CAND2, PIGB, MYO18B, PLAU, XIRP2, PPFIBP1, TCP11L1, HSPH1, CCR9, SOX18, IGSF9, LGALS7B, PRAP1, GZMK, ARMH4, CFAP54, DDR1, PLEKHG7, GREM2, TNNT3, ATF5, DCBLD2, INTS8, CCL17, SFTPC, DEFA1, UCP2, A4GALT, DMWD, PMAIP1, COL7A1, PKLR, LINGO2, CPS1, CHST5, NCOR2, AHNAK, HK2, ANXA2, KIAA0408, GREM1, KIAA2012, ST7, TEKT3, SYDE1, CAV1, AFAP1L1, FOLR2, HRH4, ING4, PRF1, SRSF4, CHMP7, CXCL6, DDIT3, EPHX4, CPLX3, SFSWAP, KLHL41, FOXE1, SYNPO, CSF1R, FGFBP1, CPEB1, CD81, ARHGAP8, ARPP21, FGL1, NFIB, PTPRU, SPAG1, MAP4, A1CF, TSLIG2, HNRNPD, ARHGEF6, MPO, ZNF75A, ZNF606, HDAC3, KIF19, CDKN2A, SDF2L1, IGF2BP2, PDE4A, KRTCAP3, RORC, SEZ6L, PFN2, DRC5, ATP1A3, HEPH, PRR5L, TENT5C, TMTC2, TSPYL4, USP21, METRNL, VASN, DCHS2, SGPP2, TRIB1, DEFB1, RBM20, TNFAIP8, HK1, ABRAXAS1, PCSK1N, SCN2B, SLCO2B1, BRD3OS, LGR4, FHOD3, ZNF518B, HSD17B14, RETREG1, ADCYAP1, SEMA6C, APOL4, UMOD, YBX3, SDC4, FAM3D, AP2A1, CTSW, SEMA6A, HSPG2, DRC7, SLC20A1, JMJD6, ACTN4, ARHGEF4, SLC3A2, SNTG2, MINDY4, SPINK2, CYP2F1, KRT1, KCTD21, ZNF763, IRS1, BICC1, LILRB1, H2AC7, PHOSPHO1, FCRL6, CCR7, PLA1A, CDHR1, MMP8, PPFIA4, LUC7L, CLK3, RASGEF1B, SLC35B3, DAO, NELFCD, VEGFA, SRSF3, USP10, ITGA3, TTC36, WWC1, FOXA3, OR52B2, CREB3L3, PTGDS, ABCA4, TNFRSF21, CX3CL1, BCAR1, MMRN2, C14orf132, ZNF285, GDA, HS3ST1, HBD, GLYAT, NGFR, HSPA1B, IQCH, CDH13, MAT1A, NOG, ACOT7, ENAH, CYP4F22, AMBP, COL27A1, A2ML1, TSSK3, ARL4D, TMEM171, TSLIG1, FBXW10B, TMEM108, PDE9A, FOXO4, PLAAT4, TGFBR3L, TMEM100, ZNF789, CLIC5, IGL, MYO5C, PCDH7, KDM5C, H2BC26, PDCD1LG2, YARS1, MT1E, AEBP1, SOBP, C1orf56, SCAND3, SNAI1, OR52E8, SPRR2F, UCK1, ZBTB3, ALG6, CD248, RNF152, NSG2, EEF1A2, DTHD1, IRGQ, IFI27, GGPS1, ECD, SMPDL3B, PLXND1, GSS, IGFBP1, RTP5, GZMA, IL23A, ANGPTL3, BHMT, TMEM38A, S100A16, SPIRE1, ROBO1, GATAD2B, PHLDA3, WWC2, CEP112, GHRHR, FILIP1, KIAA1143, ANOS1, UGT2B4, F9

Column: ACEL-22-e13810-s011.xlsx-Sheet1-Table_S6_Extreme_longevity_and_healthy_aging_LHA_gene_list; ACEL-22-e13810-s011.xlsx-Sheet1-Unnamed_15; ACEL-22-e13810-s011.xlsx-Sheet1-Unnamed_21
Caption: 211 down‐regulated genes that truly reflected changes associated with extreme longevity (Figure 1i, Table **S6**)  Table S6  Click here for additional data file
Genes (370): GOLGA8A, POU6F1, FSTL3, BMP1, PLXNA1, SLC29A2, GLB1, MSR1, CASP6, ADAP1, LRP1, SEMA3C, CUEDC1, MACROH2A1, TXLNG, ZNF506, TOGARAM2, ITPRIPL1, CD33, ZBTB24, USP53, HOPX, TMEM267, CHD3, CHML, PDK1, LMF1, EPB41L3, HEXB, ARHGAP10, WDR82, CDKN2B, ATP6V0C, ZNF862, KIR3DL2, ARSD, ANKS6, TMEM25, ITPRIPL2, RPL3, CFAP36, AGTRAP, REXO2, STAB1, EML2, RPA1, ANO9, MMP14, UTP20, CHP1, FCRL1, ACSL6, PAX5, CDC14A, STAC3, RALGPS2, CTLA4, CD160, RIC3, ZNF248, CHST12, HDGFL3, STS, ZNF304, RPS8, KCNMB1, GSR, MIX23, RAB34, FES, TTC9, IFT80, NTRK1, TMEM41B, BBS2, TIAM1, NFIA, CTNNBIP1, SGSM3, C11orf21, CRTAP, FLT3, ADA2, SLC25A24, ADD2, ZNF680, CCDC88A, TNFRSF10A, RBCK1, UTP25, TJP3, ACVR2B, ZNF708, LINS1, TMEM170B, MAST4, RIMKLB, GGT7, NAGK, EMILIN2, CRIM1, BDH1, EEIG2, WDR19, RENBP, THEM4, HABP4, DNAJC1, SGMS2, CENPK, ACER3, ZNF347, ALS2CL, SNX9, ATP8B3, BEX4, NKIRAS2, IQCB1, CAPG, MARVELD1, EPS15, GALNT3, SLC49A3, TTC39C, PKIG, RNF157, CDR2, STAP1, ABI2, TMEM243, TPP1, SLC35F6, SAMD3, SYNJ2, RHBDD1, SNX22, PPP1R3F, ZFYVE28, TIMM10, TMEM144, LRRC8B, PMPCB, ADPRH, NPM1, NR3C2, ZNF793, NSF, GLB1L2, ATP6AP1, ENC1, RPL32, KLRC3, ITGB2, LILRB4, SLC39A11, TRPM2, ECHDC3, PLEKHG4, MAP2K1, QRSL1, PIAS2, GALT, ANK3, MAP3K9, TUBE1, ARL14EP, ARHGAP11A, ASL, SFMBT1, SRGAP2, GCSAM, ARHGAP31, RAP2B, ZMAT1, IL11RA, PTPRA, THBS4, MRPS25, TPMT, LYRM7, MOCS2, HGSNAT, KATNAL1, KEAP1, RAB3GAP1, TPPP3, CTSB, ZNF33B, DIAPH2, RPP38, IPO5, KCTD12, DMAC1, RNF19A, ZFP62, ATOX1, SINHCAF, MID2, RGL1, MAP9, LZTS2, TAF4B, HS1BP3, SNX33, NHERF1, WSB2, HIP1R, ZDHHC23, NR1D1, SLFN12, ZC3H8, CDK20, FRMPD3, F8, GP5, SRSF10, JAKMIP2, SESN3, FBN2, ZNF44, ZNF202, TMEM63A, RASGEF1A, COL6A2, KLF8, APBB1, NLE1, AKAP1, FCRL2, MORC4, URB1, WDR41, AP4S1, SLC9A7, PHC1, SNAI3, DPY19L1, HIRA, PAN2, MAP3K6, PATJ, IMMP2L, G6PD, DHRS3, TNK1, SURF4, GOLIM4, SMYD5, MKS1, KIAA0930, PATL2, C5orf63, TRPS1, TNS3, CCDC191, INSR, ZNF875, CNST, TYMP, SLC1A5, FZD1, MTHFD2, WDR6, GOLGA7B, MRTFB, BIRC3, RNF166, MLLT3, DUSP16, KICS2, EEF1G, ITGAD, SAPCD2, RPL10A, S1PR3, SPIN4, CFAP44, KIFC3, TFAP4, ALDH3B1, ARHGAP5, HSD3B7, SMTNL1, MGAT5, RABL3, SAV1, SPTLC2, MPI, AMIGO1, TSPAN18, RASGRF2, SPIN3, ACP2, ABCD1, GTF3C1, KCNAB2, LTB4R, PCMTD2, RPS3A, ZNF354B, MVB12B, OVGP1, GASK1B, CCDC66, ZNF395, CCND3, UXS1, FCER2, TMEM38B, LIMK1, SNPH, TRABD2A, PAIP2B, ZNF419, MAGOHB, TESC, LARGE2, DCHS1, PTPN22, SCARB2, INTS10, ZNF134, MERTK, SLC22A23, PDE6B, GCH1, BLNK, SFI1, IZUMO4, ZC4H2, MALT1, PRAG1, UCK2, DOCK9, ADAM9, GPRASP1, PLCB1, KRT73, ZHX3, SUN1, FCN1, POLD2, ABCG1, SHTN1, CATSPER1, CYLD, IL15RA, CENPV, RAB30, CARMIL2, ZNF502, ALDH5A1, BICDL1, GBP3, CACNA1I, BCL7A, IL6ST, FOXP1, PBXIP1, WDR77, ABCA2, CD40LG, UBE2L6, ARMCX4, ANKRD26, FANCD2, ING5, SORBS3, ZNF512B, SSTR3

Column: ACEL-22-e13810-s011.xlsx-Sheet1-Unnamed_9
Caption: 211 down‐regulated genes that truly reflected changes associated with extreme longevity (Figure 1i, Table **S6**)  Table S6  Click here for additional data file
Genes (371): SLC35F6, PRAG1, TRABD2A, ADPRH, FOXP1, GGT7, ATOX1, IPO5, IFT80, MMP14, EMILIN2, RASGEF1A, ZNF862, CDC14A, ABI2, CTSB, FCRL1, TNS3, AP4S1, KLRC3, AKAP1, KICS2, TMEM267, KATNAL1, MAP3K6, CHD3, EEIG2, GCSAM, C11orf21, TOGARAM2, JAKMIP2, PAIP2B, THEM4, ATP6V0C, RAP2B, RPS3A, RPL10A, ZNF33B, C5orf63, ABCA2, NLE1, HSD3B7, BMP1, IL6ST, EML2, ACSL6, SGMS2, THBS4, UCK2, MLLT3, CRTAP, ZDHHC23, HIRA, ZMAT1, CFAP36, KCTD12, NFIA, CYLD, SNX22, LYRM7, ADA2, GASK1B, PMPCB, ZC4H2, GTF3C1, LIMK1, MAP2K1, POLD2, GP5, PLEKHG4, ARHGAP11A, SHTN1, TTC9, RBCK1, FZD1, ADD2, ZC3H8, RENBP, PIAS2, TMEM41B, DPY19L1, GOLGA8A, RAB30, MARVELD1, SMYD5, STAP1, ZNF354B, SEMA3C, CD160, CDR2, SLC9A7, G6PD, QRSL1, PHC1, SSTR3, CCDC191, RNF157, HABP4, OVGP1, SFI1, ABCG1, TJP3, SAMD3, MVB12B, TESC, BBS2, GLB1L2, TPMT, POU6F1, SAPCD2, CHP1, CHST12, GBP3, KCNMB1, KCNAB2, NHERF1, MKS1, MPI, PATL2, IQCB1, ITGB2, MSR1, ITGAD, NTRK1, ABCD1, IZUMO4, APBB1, DIAPH2, PPP1R3F, CASP6, CENPV, TFAP4, PLCB1, KIFC3, USP53, EEF1G, CRIM1, ALDH3B1, RIC3, ZNF347, KLF8, ITPRIPL1, LTB4R, ARMCX4, BCL7A, ADAP1, EPB41L3, TNK1, PTPN22, S1PR3, DOCK9, BDH1, HGSNAT, RGL1, RPL32, GOLIM4, SRSF10, TMEM170B, LILRB4, SPTLC2, CTLA4, ZNF395, RAB34, CATSPER1, HDGFL3, HEXB, RASGRF2, DUSP16, MTHFD2, SLC29A2, TMEM25, MID2, FRMPD3, CNST, SINHCAF, ALS2CL, TSPAN18, ANO9, ATP6AP1, CCND3, LZTS2, GSR, MAST4, F8, TYMP, ZNF512B, RNF19A, REXO2, MAP3K9, SFMBT1, CUEDC1, MIX23, PLXNA1, MORC4, MRTFB, SCARB2, SPIN4, MERTK, GALT, NR3C2, ENC1, CCDC88A, STS, DCHS1, UBE2L6, FSTL3, BIRC3, INSR, IL11RA, MALT1, CDK20, WDR82, ZNF134, AMIGO1, PAX5, WSB2, ARHGAP31, KEAP1, ZNF502, TAF4B, LRP1, RPA1, PATJ, RNF166, SLFN12, ZBTB24, ING5, GOLGA7B, SMTNL1, RALGPS2, WDR6, ARHGAP5, GLB1, MRPS25, PAN2, ARL14EP, CTNNBIP1, RPS8, MACROH2A1, SUN1, NR1D1, HOPX, PKIG, AGTRAP, MOCS2, GPRASP1, NAGK, RAB3GAP1, ATP8B3, PDE6B, TMEM144, SORBS3, IMMP2L, ZHX3, NKIRAS2, SNPH, ZNF875, TNFRSF10A, PCMTD2, SNAI3, TIMM10, TPP1, TMEM243, SPIN3, ACER3, NSF, SNX9, ALDH5A1, SYNJ2, ZNF248, FCER2, BLNK, DHRS3, ACP2, TIAM1, ANK3, DNAJC1, ACVR2B, DMAC1, IL15RA, CCDC66, EPS15, SLC22A23, ZNF44, ADAM9, CFAP44, KIR3DL2, WDR41, SGSM3, ZNF202, BEX4, TRPM2, SRGAP2, ZNF708, PTPRA, ITPRIPL2, LRRC8B, RPL3, ZNF304, CD40LG, ANKS6, RABL3, SNX33, LARGE2, TMEM38B, ZNF506, ARSD, RIMKLB, UXS1, PBXIP1, CHML, TPPP3, FANCD2, SLC39A11, INTS10, MAP9, RHBDD1, ARHGAP10, ZNF793, SAV1, FCN1, LINS1, ZNF680, KIAA0930, PDK1, MAGOHB, BICDL1, UTP25, GCH1, WDR19, ZFYVE28, NPM1, CDKN2B, SURF4, STAB1, HS1BP3, SLC1A5, UTP20, ASL, FBN2, FCRL2, CARMIL2, SLC49A3, COL6A2, CENPK, KRT73, CD33, MGAT5, ECHDC3, FLT3, LIAS, WDR77, SESN3, HIP1R, ANKRD26, URB1, STAC3, ZFP62, GALNT3, LMF1, TRPS1, RPP38, TMEM63A, TXLNG, CAPG, SLC25A24, FES, TUBE1, CACNA1I, ZNF419, TTC39C

Column: ACEL-22-e13810-s016.xlsx-Sheet1-Table_S9_Details_of_genes_in_the_four_major_groups_clusters_presented_in_Fig_2D
Caption: followed by unsupervised clustering of these genes into different gene clusters (Figure 2d, Table **S9**)  Table S9  Click here for additional data file
Genes (367): TMEM41B, ADPRH, ZFP62, KRT73, NTRK1, ALDH3B1, TFAP4, RASGEF1A, PATL2, USP53, ATP8B3, LRRC8B, ATP6AP1, POU6F1, IL15RA, ARHGAP11A, CD40LG, LARGE2, ABCG1, SNAI3, ARHGAP10, KCTD12, CDK20, SGMS2, AMIGO1, CACNA1I, SNX22, RAB30, FOXP1, ING5, COL6A2, KLF8, KCNMB1, HSD3B7, SYNJ2, MGAT5, SMTNL1, CENPK, PLXNA1, WDR19, ZNF347, MRTFB, STAP1, ZFYVE28, GOLIM4, ACER3, TMEM170B, SNX9, RNF19A, LILRB4, ZNF512B, PMPCB, UCK2, SMYD5, ANO9, RPL32, LRP1, IMMP2L, MVB12B, POLD2, EPS15, LYRM7, CASP6, FES, ZNF44, ARHGAP31, SLFN12, RAP2B, GALNT3, GCH1, ZNF202, ACVR2B, NPM1, SNPH, ARHGAP5, BMP1, CD33, ARMCX4, KIR3DL2, MAP3K9, SPTLC2, GASK1B, GP5, OVGP1, PATJ, MAP9, ZNF395, STAB1, ADAM9, TIMM10, SLC35F6, UBE2L6, SPIN4, KATNAL1, EMILIN2, HIP1R, GLB1, IQCB1, DCHS1, PCMTD2, HGSNAT, EML2, PPP1R3F, ZNF875, ANKS6, HOPX, RNF157, MTHFD2, NR3C2, TMEM267, ITPRIPL2, TSPAN18, KICS2, SLC39A11, MRPS25, BICDL1, TMEM144, SLC25A24, ANK3, DPY19L1, KIFC3, ZNF862, CTNNBIP1, TTC9, DOCK9, MACROH2A1, DHRS3, STS, TAF4B, RPS3A, LMF1, MAP3K6, THEM4, G6PD, MLLT3, TOGARAM2, MKS1, CDC14A, FRMPD3, SLC49A3, CRIM1, UTP25, HDGFL3, PDK1, ASL, RPA1, CCDC88A, ABI2, RGL1, TIAM1, DUSP16, TMEM38B, SRSF10, PDE6B, TMEM243, GBP3, SHTN1, KEAP1, ZNF33B, ZNF134, CHML, HIRA, ZNF793, BEX4, ARSD, TNFRSF10A, FLT3, ZNF354B, BBS2, ANKRD26, WSB2, SURF4, CCND3, MALT1, GGT7, AP4S1, SEMA3C, FCRL1, TTC39C, RPP38, DIAPH2, PIAS2, RASGRF2, TPP1, SLC9A7, MARVELD1, KCNAB2, CAPG, UTP20, URB1, CRTAP, MPI, WDR6, SFI1, ZBTB24, TNS3, ZNF506, RHBDD1, RIMKLB, APBB1, ZNF304, FBN2, LTB4R, EEIG2, BIRC3, GPRASP1, SRGAP2, BDH1, NFIA, LZTS2, SLC22A23, MAP2K1, JAKMIP2, CCDC66, TUBE1, TRPS1, RBCK1, RAB34, CNST, SAV1, FCN1, ATOX1, GOLGA8A, ITGAD, TPPP3, C11orf21, SLC1A5, ZC3H8, CDKN2B, PTPN22, CTLA4, C5orf63, WDR82, HABP4, IL6ST, ADAP1, SESN3, GCSAM, PRAG1, BLNK, PTPRA, ACSL6, ZNF248, RAB3GAP1, DMAC1, IPO5, GLB1L2, GOLGA7B, HEXB, FZD1, SAPCD2, RALGPS2, CD160, ACP2, CYLD, ZHX3, WDR41, CHD3, NAGK, SFMBT1, ITGB2, ZNF708, ZMAT1, MAGOHB, MIX23, ZNF502, CTSB, ZNF419, INTS10, RENBP, BCL7A, FCER2, GSR, SLC29A2, PAX5, SUN1, TESC, SINHCAF, ADA2, MID2, INSR, ATP6V0C, RABL3, PLCB1, PKIG, TRPM2, CENPV, MAST4, IFT80, IL11RA, ZNF680, TXLNG, RIC3, CCDC191, SORBS3, SPIN3, SAMD3, ITPRIPL1, NHERF1, FCRL2, ARL14EP, PAIP2B, ADD2, NKIRAS2, UXS1, RPL3, MOCS2, CDR2, ABCA2, TYMP, EPB41L3, NLE1, CARMIL2, RPS8, THBS4, WDR77, ABCD1, PAN2, FSTL3, LIMK1, TJP3, SNX33, TPMT, MERTK, TNK1, ZC4H2, GALT, STAC3, RPL10A, NR1D1, IZUMO4, REXO2, QRSL1, CHST12, KLRC3, ZDHHC23, TMEM63A, MORC4, SGSM3, RNF166, AGTRAP, CUEDC1, TRABD2A, PHC1, ECHDC3, GTF3C1, PBXIP1, TMEM25, KIAA0930, SSTR3, ENC1, F8, LINS1, SCARB2, PLEKHG4, MSR1, ALS2CL, S1PR3, CHP1, DNAJC1, HS1BP3, ALDH5A1, MMP14, NSF, CATSPER1, AKAP1, FANCD2
